Paper: PMC11023668
Source: Rummagene, which extracts columns of genes from supplementary tables. Genes are given as human symbols even where the study used another organism, and not in the table's order.

Column: nihpp-2024.04.06.24305415v1.nxml-Table_2-Gene
Genes (8): CETP SLC2A2 ATM APOE PRPF31 ABCG2 SORT1 LPA

Column: media-1.xlsx-ST6-Unnamed_6
Genes (7): LDLR RASSF8 APOE KIF26B ZNF800 LPA APOB

Column: media-1.xlsx-ST11-Unnamed_5
Genes (8): RND3 NCAN CETP LDLR APOE TRIB1 APOB LIPC
